Paper: PMC8741777
Gene lists read by software from the paper's tables and supplementary files (Rummagene). Names were converted to human gene symbols, whatever the organism studied; row order is not kept.

Column: 41598_2021_Article_3980.nxml--Target
Caption: In the PPI network (Fig. 5), after hiding 3 disconnected nodes (RORA, PIM**2**)  Topological analysis of PPI networkIL6TNFIL1BPTGS2ESR1PPARG
Genes (6): TNF IL1B PPARG ESR1 IL6 PTGS2
